Paper: PMC11303534
Gene lists read by software from the paper's tables and supplementary files (Rummagene). Names were converted to human gene symbols, whatever the organism studied; row order is not kept.

Column: 41418_2024_1305_MOESM1_ESM.docx-0-Gene
Genes (21): ATF4, BAX, CDKN2D, DDIT3, DNMT1, GAPDH, MRPL28, RPL13, RPL15, RPL22, RPL3, RPL31, RPL36, RPS16, RPS19, RPS2, RPS27, RPS5, TCEAL1, TP53, XBP1
